Gene lists read by software from the paper's tables and supplementary files (Rummagene). Names were converted to human gene symbols, whatever the organism studied; row order is not kept.

Genes (5): PTGS2 BDNF S100B GFAP MAP2
Column: OMCL2018-4720532.nxml--Primary_antibody
Caption: a specific secondary horseradish peroxidase- (HRP-) conjugated antibody. The experimental conditions are summarized in **Table 3**  Experimental conditions for Western blot from 3×Tg-AD mice astrocytes and FCGFAPS100BCOX-2iNOSBDNFMAP2Aβ(1–42)β-actin

Paper: PMC5822864
